Gene lists read by software from the paper's tables and supplementary files (Rummagene). Names were converted to human gene symbols, whatever the organism studied; row order is not kept.

Genes (30): MMP2, IL2, ALB, TTR, HSPA1A, BMP6, CGAS, BRAF, CCL2, PML, MMP9, EGF, HSPA8, TLR4, EIF4G1, PRKCA, ITGA4, TLR2, CXCL8, TP53, ACE2, SMAD3, LTF, IL4, REN, HRH2, ATM, ACAD8, TF, CASP3
Column: 41598_2024_Article_58301.nxml-Table_1-Gene

Genes (5): TLR4, IL4, EGF, SAMD3, ALB
Column: 41598_2024_Article_58301.nxml-Table_2-Compound

Genes (34): ATM, MMP2, IL4, LTF, TF, EGF, PRKCA, TNF, NFKB1, TLR4, HRH2, PIK3R1, PML, BMP6, MMP9, ITGA4, EIF4G1, TLR2, CCL2, CXCL8, ALB, TTR, REN, IL2, HSPA8, TGFB1, SMAD3, CGAS, CASP3, BRAF, ACE2, HSPA1A, TP53, IL1B
Column: 41598_2024_58301_MOESM2_ESM.xlsx-Sheet1-gene

Genes (18): IL4, CASP3, SMAD3, IL1B, NFKB1, TGFB1, EGF, ALB, TP53, ATM, TNF, TLR2, TLR4, CXCL8, IL2, MMP2, CCL2, MMP9
Column: 41598_2024_58301_MOESM2_ESM.xlsx-Sheet2-gene

Genes (9): IL1B, ALB, TNF, IL4, TP53, SMAD3, NFKB1, EGF, TLR4
Column: 41598_2024_58301_MOESM2_ESM.xlsx-Sheet3-gene

Paper: PMC10981743
